Paper: PMC12647810
Source: Rummagene, which extracts columns of genes from supplementary tables. Genes are given as human symbols even where the study used another organism, and not in the table's order.

Column: 41598_2025_25936_MOESM1_ESM.pdf-0-Unnamed_0; 41598_2025_25936_MOESM1_ESM.pdf-1-Unnamed_0
Genes (9): ADCY2, ADCY3, ADCY5, ADCY8, ADCY4, ADCY7, ADCY1, ADCY9, ADCY6
